Paper: PMC9000154
Gene lists read by software from the paper's tables and supplementary files (Rummagene). Names were converted to human gene symbols, whatever the organism studied; row order is not kept.

Column: materials-15-02359.nxml--Titanium_Diboride
Caption: Zn3BO6 NPs, cell cycle in cells, cancer pathways and cytokine-receptor molecule regulation are affected. **Table 2**  Gene expression changes with respect to zinc borate (Zn3BO6) NPs applicationDownregulaed ExpressionsNPTX1SERPINB2ESM1LOC728285MMP1CCL2INSIG1KRT19LOC100134073KRT34H2AFY2LOC728255GPR68TNFSF4E2F7HMGCS1RGMBSC4MOLMMP3TMEM166
Genes (20): AGTR1, ANXA10, ASNS, BEX2, CRLF1, CXCL5, DDX52, DIRAS3, GINS4, ICAM1, IL13RA2, MMP3, NEBL, NGDN, PTGS2, PTPRH, RPP25, RRAD, SERPINB2, SLC8A3

Column: materials-15-02359.nxml--Unnamed_2
Genes (17): CCL2, E2F7, ESM1, EVA1A, GPR68, HMGCS1, INSIG1, KRT19, KRT34, MACROH2A2, MMP1, MMP3, MSMO1, NPTX1, RGMB, SERPINB2, TNFSF4

Column: materials-15-02359.nxml--Zinc_Borate
Genes (21): A2M, ADH1A, AMPH, ANGPT1, APOE, CFD, CFTR, CHI3L1, CHL1, CORO6, CXCL12, FMO2, FOS, FOSB, HSD17B2, IGFBP3, MFAP4, PARM1, PTGDS, RGS4, SERPINA3
